Source: Rummagene, which extracts columns of genes from supplementary tables. Genes are given as human symbols even where the study used another organism, and not in the table's order.

Genes (8): CSNK2A1, LRP1B, MMGT1, MOV10L1, PITX2, PPP2R2C, TRAPPC12, ZFY
Column: 41416_2022_1958_MOESM9_ESM.docx-0-Unnamed_1
Caption: PITX2, TRAPPC12, MMGT1 and PPP2R2C (all P < 0.05; Fig. 2 and Supplementary Table **S9**)  Supplementary Table S9

Paper: PMC9643418
